Paper: PMC10020507
Source: Rummagene, which extracts columns of genes from supplementary tables. Genes are given as human symbols even where the study used another organism, and not in the table's order.

Column: DataSheet_1.docx-1-Number_of_samples
Caption: was considered as mild voiding symptoms, 6-11 as moderate, and ≥12 as severe ( **Supplementary Table 1**)  Click here for additional data file
Genes (17): RPS27, RPS19, RPS24, RPS21, FAU, RPS16, RPS18, RPS29, RPS28, RPS23, RPS26, RPS25, RPS13, RPS15, RPS20, HTR1E, RPS17
